Gene lists read by software from the paper's tables and supplementary files (Rummagene). Names were converted to human gene symbols, whatever the organism studied; row order is not kept.

Genes (25): AFAP1, ANGPT1, ANKH, ARHGEF12, C14orf39, CADM2, CAV1, CAV2, EXOC2, FMNL2, GAS7, GNB1L, LMX1B, NOC3L, PDE7B, PLCE1, SIX6, SRSF3, STAM2, TCF12, THSD7A, TLCD5, TMCO1, TXNRD2, ZNF280D
Column: 41467_2018_4555_MOESM1_ESM.xlsx-Sheet1-Gene_Symbol
Caption: set of variants in each locus identified in either GERA or UKB (Supplementary Data **1**)  Supplementary Data 1

Paper: PMC5995837
